Paper: PMC13018971
Source: Rummagene, which extracts columns of genes from supplementary tables. Genes are given as human symbols even where the study used another organism, and not in the table's order.

Column: mmc6.xlsx-Sheet1-Overlapped_Gene
Genes (2071): AASDH ABCA1 ABCA12 ABCA13 ABCA7 ABCA9 ABCC5 ABCC8 ABCG2 ABHD12 ABI1 ABITRAM ABLIM2 ABR ABRAXAS2 ABTB2 ACACA ACAD11 ACAP2 ACOD1 ACOXL ACSL6 ACTA2 ACTG1 ACTN1 ACTR2 ACYP2 ADAM12 ADAM17 ADAM33 ADAMTS12 ADAMTS14 ADAMTS16 ADAMTS18 ADAMTS19 ADAMTS2 ADAMTS3 ADAMTS6 ADAMTS8 ADCY2 ADCY5 ADCY9 ADD1 ADGRA3 ADGRB3 ADGRD1 ADGRE1 ADGRF3 ADGRF5 ADGRG3 ADGRL2 ADPRHL1 AEBP2 AFAP1 AFF3 AFG1L AFG3L2 AGAP1 AGAP3 AGBL1 AGBL3 AGBL4 AGBL5 AGMO AGPAT2 AGPAT3 AGXT2 AIF1L AK3 AK8 AKAP10 AKAP19 AKAP6 AKR1C1 AKR1D1 ALAS1 ALDH1A2 ALDH1A3 ALDH1L1 ALG3 ALK ALKBH4 ALPL ALX3 AMBRA1 AMPD3 AMZ1 ANGPT4 ANK1 ANK3 ANKDD1B ANKFN1 ANKHD1 ANKHD1-EIF4EBP3 ANKRD11 ANKRD12 ANKRD13B ANKRD18B ANKRD2 ANKRD36 ANKRD44 ANKRD53 ANKRD6 ANKS1B ANO1 ANO10 ANO4 ANXA9 AOC1 AP1M1 AP2A2 AP2S1 AP3B2 AP3D1 APBB2 APBB3 APOBEC3F APOBEC3G APOC1 APOE APOLD1 APP AQP11 AQP4 ARAP1 ARAP3 ARB2A ARHGAP10 ARHGAP15 ARHGAP17 ARHGAP22 ARHGAP24 ARHGAP26 ARHGAP31 ARHGAP32 ARHGAP35 ARHGAP39 ARHGAP44 ARHGAP8 ARHGEF18 ARHGEF3 ARHGEF4 ARHGEF40 ARID1B ARID2 ARID4A ARL17B ARL3 ARMH4 ARNT2 ARPC2 ARRB1 ARRB2 ARSG ARV1 ASAP1 ASAP2 ASH1L ASIC2 ASTN1 ASTN2 ATAD2B ATG4C ATG5 ATP10A ATP10D ATP11A ATP2A1 ATP5MC2 ATP5PD ATP5PO ATP6V0A1 ATP6V0D2 ATP6V1A ATP8A2 ATPSCKMT ATRN ATXN1 ATXN2 AUTS2 AVEN AVL9 AXDND1 AXIN1 B3GALT1 B3GAT1 B4GALNT3 B4GALT4 B4GALT6 BABAM2 BACE2 BACH2 BAIAP2 BAIAP2L2 BAIAP3 BASP1 BBS9 BBX BCAN BCAR3 BCAS1 BCAS3 BCAT1 BCL11A BCL11B BCL2 BCL2L11 BCL2L2 BDKRB2 BHMT BICD2 BIRC6 BLTP1 BLTP3A BMP5 BMP7 BNC2 BNIP3L BORCS5 BPTF BRDT BRF1 BRINP3 BRSK2 BSCL2 BST1 BTBD2 BTBD3 BTBD7 BTBD9 C12orf42 C16orf95 C16orf96 C18orf54 C1GALT1 C1QTNF8 C1orf141 C1orf167 C1orf21 C2CD2L C2orf42 C4BPA C5orf22 C5orf34 C8orf74 C9orf40 CA1 CA10 CABP4 CACNA1A CACNA1C CACNA2D2 CACNA2D3 CACNB2 CADM1 CALCRL CALHM6 CALML4 CAMK1D CAMK4 CAMKK2 CAMTA1 CAP2 CAPN2 CAPZA2 CARMIL1 CARNS1 CASP7 CAST CASZ1 CATSPER3 CATSPERB CC2D2A CCBE1 CCDC141 CCDC146 CCDC154 CCDC170 CCDC171 CCDC3 CCDC30 CCDC60 CCDC73 CCDC74A CCDC88A CCDC88C CCDC91 CCKBR CCL28 CCNG2 CCNJL CCPG1 CCSAP CCSER1 CD151 CD163L1 CD44 CD6 CD82 CD83 CDC123 CDC14A CDC26 CDC27 CDC37L1 CDC42EP1 CDC42EP3 CDH11 CDH13 CDH2 CDH23 CDH3 CDH4 CDK14 CDK15 CDK5RAP2 CDK5RAP3 CDK6 CDKAL1 CDKN1B CDRT4 CDYL2 CELF4 CELF5 CELF6 CEP112 CEP120 CEP192 CEP350 CEP85L CEP95 CERK CERS5 CERS6 CETP CFAP100 CFAP161 CFAP20DC CFAP276 CFAP298 CFAP46 CFAP74 CFHR2 CHAF1A CHCHD3 CHD4 CHD6 CHD7 CHFR CHL1 CHLSN CHMP7 CHN2 CHP1 CHRM3 CHRM5 CHRNA6 CHRNB3 CHST11 CHST3 CHST4 CHSY3 CIRBP CLASP2 CLASRP CLCN2 CLCN6 CLCN7 CLDN12 CLEC16A CLEC19A CLIC5 CLIP2 CLIP4 CLMP CLN6 CLNS1A CLSTN2 CLUL1 CLVS1 CMTM2 CMTM8 CMTR1 CNBP CNNM2 CNOT1 CNPY1 CNTLN CNTN1 CNTN3 CNTN4 CNTN5 CNTN6 CNTNAP2 COA1 COASY COG5 COL14A1 COL16A1 COL18A1 COL21A1 COL23A1 COL27A1 COL28A1 COL2A1 COL4A1 COL4A2 COL5A1 COL5A3 COL6A2 COMMD1 COMMD7 COMP COP1 COPG1 COPG2 CORO1C COX19 COX6B1 CPA6 CPED1 CPM CPO CPQ CPS1 CPVL CR1L CRACR2A CRB1 CREB3L1 CREB5 CRELD2 CRHR1 CRMP1 CRTAM CRY1 CRYL1 CRYM CSDE1 CSGALNACT1 CSMD1 CSMD2 CSRP2 CST4 CTBP2 CTDSP1 CTIF CTNNA1 CTNNA2 CTNNAL1 CTNNBIP1 CTNND2 CTSS CUBN CUX1 CXCL13 CYB5D2 CYB5R2 CYP21A2 CYP4F2 CYP4F22 CYREN CYRIA CYRIB CYTIP DAAM1 DAAM2 DAB1 DAB2IP DACH1 DAPK1 DBNDD1 DCAKD DCBLD1 DCBLD2 DCC DCDC1 DCDC2 DCDC2C DCK DCLK1 DCST1 DCST2 DDAH1 DDC DDN DDX11 DDX31 DDX49 DDX6 DEF8 DENND1A DENND4C DEPDC1B DEPTOR DGKB DGKH DGKI DHRS3 DHTKD1 DIAPH1 DICER1 DIP2B DIP2C DIPK2A DIS3L2 DISC1 DIXDC1 DKK2 DLC1 DLG1 DLG2 DLGAP1 DLGAP2 DMGDH DMRT1 DMRT3 DMXL2 DNAH12 DNAH2 DNAH3 DNAH6 DNAH8 DNAI3 DNAJC1 DNAJC13 DNAJC24 DNER DNM3 DNMT3A DOC2B DOCK1 DOCK10 DOCK2 DOCK4 DOCK5 DOCK8 DOK5 DPF3 DPP10 DPP4 DPP6 DPY19L1 DPYSL2 DRC4 DRG1 DRICH1 DROSHA DSCAM DSCAML1 DSCC1 DSE DTNA DUSP16 DUSP7 DUSP8 DYNC1I1 DYNLT4 DYSF E2F7 EBF1 EBF2 EBF3 EBPL ECE2 ECSIT ECT2L EEF1A2 EEF1AKMT2 EEF1E1 EFCAB6 EFEMP1 EFHD1 EFNB2 EFR3B EFTUD2 EGFR EGLN3 EIF2AK3 EIF2B3 EIF2B5 EIF3D EIF4E2 EIF4ENIF1 EIF4G1 ELAPOR2 ELF1 ELK3 ELK4 ELMOD1 ELMOD3 EMILIN2 EML1 EML2 EML3 EML6 ENO4 ENOX1 ENPP2 ENPP6 ENPP7 ENTPD6 EPB41L3 EPB41L4A EPDR1 EPHA3 EPHA4 EPHA5 EPHB1 EPHB2 EPS15 ERC1 ERC2 ERCC8 ERFE ERGIC3 ERI1 ERICH6B ERV3-1 ESCO1 ESPNL ESR1 ESRRG ETV1 ETV6 ETV7 EVA1A EVC EVI5 EVL EXD1 EXOC6B EYA1 EYA2 EYS F13A1 FABP6 FADS1 FADS2 FAF1 FAM107B FAM135B FAM13A FAM13B FAM171A2 FAM177A1 FAM178B FAM181B FAM184B FAM185A FAM3B FAM47E FAM47E-STBD1 FAM53B FANCA FANCL FAT1 FAT3 FAT4 FBN2 FBRS FBXL13 FBXL17 FBXO11 FBXO31 FCGR2A FCHSD2 FEZ2 FGF1 FGF17 FGF5 FGGY FGL2 FHDC1 FHIP2B FHIT FHL5 FHOD3 FIGN FILIP1 FIP1L1 FLI1 FMN1 FMN2 FMNL2 FNDC3A FNDC3B FNDC8 FOCAD FOXN3 FOXO1 FOXP1 FOXP4 FPGS FPGT FPGT-TNNI3K FREM1 FRK FRMD4A FRMD4B FRMD6 FRY FRYL FSHR FSIP1 FSTL5 FTCDNL1 FURIN FUT5 FUT8 FXR2 FYCO1 FYN FZD10 G2E3 GAB1 GABRB3 GABRG1 GABRG3 GABRR2 GAD2 GADD45B GAK GAL3ST1 GALNT10 GALNT11 GALNT12 GALNT17 GALNT18 GALNTL5 GAN GAP43 GAREM1 GATAD2B GBE1 GBF1 GBP2 GCN1 GDF6 GFAP GFRA3 GFRAL GGA1 GGCX GIMAP5 GINS3 GIPR GJC1 GLCCI1 GLDN GLI2 GLI3 GLIS1 GLIS3 GLP2R GLRX GNA11 GNA12 GNA14 GNA15 GNAL GNG7 GOLGA7 GOPC GP6 GPC5 GPC6 GPM6A GPR26 GRB10 GRIA1 GRIA4 GRID1 GRID2 GRIN2A GRIN3B GRM5 GRM7 GRM8 GSR GTF2A1L GTF3C4 GTPBP10 H2BC5 HAO1 HAPLN1 HAS3 HBE1 HBEGF HBG2 HCK HCRTR2 HDAC9 HEATR5B HECTD1 HECW1 HECW2 HEG1 HEPHL1 HERC1 HEY2 HFE HHAT HID1 HIPK2 HIVEP2 HIVEP3 HLA-DQA1 HMCES HMGA2 HMGCS1 HNF4A HNRNPD HNRNPUL2 HOGA1 HOOK3 HOXC10 HOXD3 HPCAL1 HPGD HPSE2 HR HRK HS1BP3 HS3ST4 HS3ST5 HS6ST1 HS6ST3 HSD11B1 HSD17B2 HSD17B3 HSPG2 HTR4 HUS1 HYAL4 HYCC1 IAPP IARS2 ICA1 IFNGR2 IGDCC3 IGF1R IGFBPL1 IKZF1 IL10RB IL12RB1 IL15RA IL17B IL17RC IL1RAP IL34 IL36R ILRUN IMPG2 INAVA INO80 INPP4B INPP5A INPP5E INSR INTS10 INTS9 IPCEF1 IQCJ-SCHIP1 IQCK IQSEC1 IRAK2 IRAK3 IRF2 IRF2BP1 IRS2 ISM1 IST1 ITGA1 ITGA4 ITGA8 ITGAE ITGAL ITGB1BP1 ITGB3 ITGB5 ITIH5 ITK ITPR2 ITSN1 IVD IYD JADE2 JAG1 JAG2 JAK1 JARID2 JAZF1 JMY JPH2 KALRN KANSL1 KATNAL2 KAZN KCNA2 KCNAB3 KCND3 KCNH8 KCNIP4 KCNJ10 KCNJ16 KCNK10 KCNK2 KCNMB2 KCNN1 KCNN2 KCNN3 KCNN4 KCNQ2 KCNQ3 KCNQ4 KCNS3 KCTD18 KCTD2 KCTD8 KDF1 KDM1B KDM2B KDM3A KDM4B KDM4C KDM7A KDM8 KHDRBS2 KIAA0825 KIAA0930 KIAA1143 KIAA1217 KIAA1614 KIF11 KIF13B KIF14 KIF18B KIF19 KIF21B KIF26B KIF6 KIRREL3 KIT KLC1 KLF2 KLF3 KLF5 KLF7 KLHL24 KLHL29 KLHL3 KLHL30 KLHL32 KMT2C KRTAP5-6 KSR2 KTN1 KYNU L3MBTL3 L3MBTL4 LAMA1 LAP3 LASP1 LBH LDB2 LDLRAD4 LEP LGR4 LGR5 LHCGR LHPP LIMCH1 LIMD1 LIN37 LIN9 LINGO1 LINGO2 LIPA LIPG LMF1 LMNB1 LNX1 LOXL2 LPAR1 LPIN1 LPP LRBA LRCH1 LRMDA LRP1 LRPPRC LRRC49 LRRC4B LRRC4C LRRC7 LRRFIP1 LRRN1 LRRN2 LRRTM4 LSAMP LSM14A LTBP1 LTBP4 LY86 LYPD6 LYPD6B LYRM2 LYVE1 LYZL1 LZTFL1 MACF1 MACROD1 MACROD2 MAGI1 MAGI2 MAMDC4 MAN1C1 MANSC4 MAP1LC3A MAP3K5 MAP4 MAP6 MAP7 MAPT MARK4 MAS1 MAST2 MAST4 MBD5 MBP MBTD1 MCF2L MCM6 MCTP1 MCTP2 MDGA2 MDM2 ME1 ME3 MEGF10 MEGF11 MEGF6 MEI4 MEIS1 MEIS2 MEIS3 MEP1A MERTK METAP1D MFAP2 MFAP3 MFHAS1 MGAM MGST2 MICAL1 MICAL2 MICAL3 MICOS10-NBL1 MIDEAS MIER2 MINDY3 MIOS MITF MLLT10 MMP2 MMS19 MMS22L MOB1B MOBP MORN1 MOV10L1 MPP4 MPPED1 MPV17 MPZL1 MPZL2 MR1 MREG MROH6 MRPL18 MRPL38 MRPS22 MRPS9 MRRF MSH2 MSH5 MSRA MSRB3 MSX1 MTAP MTCL1 MTHFD1L MTHFR MTMR10 MTPN MTRFR MTSS1 MTUS1 MTUS2 MX1 MYADML2 MYCBP2 MYH11 MYH13 MYH14 MYH9 MYL9 MYLK4 MYO15A MYO15B MYO16 MYO18B MYO1D MYO3A MYO3B MYO5A MYOCD MYOM1 MYOM3 MYRF MYT1 MYT1L NAA40 NAALADL2 NALCN NALF1 NAV1 NAV2 NBAS NBEA NBEAL1 NBL1 NBR1 NCALD NCAM1 NCAM2 NCAPD3 NCKAP5 NCOA2 NCOA7 NCOR2 NDUFA11 NDUFA8 NDUFC2-KCTD14 NDUFS4 NDUFS8 NDUFV2 NECTIN1 NECTIN2 NEK10 NELL1 NELL2 NEO1 NEURL1 NF1 NFASC NFATC1 NFIA NFIB NFIC NFIX NFKBIE NHSL1 NIBAN1 NIBAN2 NIM1K NIPSNAP1 NKAIN2 NKD2 NKIRAS1 NLGN1 NLN NLRC5 NLRP2 NLRP7 NME7 NMNAT2 NMT1 NOP14 NOS1AP NOTCH4 NOVA1 NOX4 NOXRED1 NPAS3 NPEPPS NPHP3 NPTX1 NR1H2 NR3C2 NR5A2 NRCAM NRF1 NRG1 NRP1 NRP2 NRXN1 NRXN3 NSF NSRP1 NTN1 NTRK2 NUAK1 NUCKS1 NUDCD1 NUMBL NUP210L NUP85 NUSAP1 NWD2 NXN OCA2 OLFM3 OLIG2 OMG OPRK1 OR4K2 OR5V1 ORAI2 OSBPL10 OSBPL1A OSBPL3 OSBPL5 OSER1 OSM OSMR OTOF OTUD7A OTUD7B P2RX7 P3H2 P4HA1 P4HA2 PACRG PADI4 PAFAH1B1 PAFAH2 PAIP1 PAK2 PAK5 PALLD PAM PAMR1 PANX1 PAPOLA PAPPA2 PAQR8 PARD3 PARD3B PARD6G PARK7 PARL PARP10 PARP6 PARVA PARVG PATJ PBX1 PBX3 PC PCBD2 PCBP3 PCDH15 PCDH9 PCDHB5 PCNT PCP4L1 PCSK5 PCYT1A PDCL2 PDE3A PDE4D PDGFA PDIA5 PDLIM4 PDLIM5 PDSS2 PDZD2 PEAR1 PEBP4 PECR PEDS1 PEDS1-UBE2V1 PES1 PEX10 PEX11G PEX5L PGCKA1 PHACTR1 PHACTR2 PHF20 PHF21A PHF21B PHYH PI4K2A PICALM PICK1 PID1 PIEZO1 PIEZO2 PIGB PIK3AP1 PIK3CA PIK3CD PIK3R1 PITPNC1 PITPNM1 PIWIL3 PKD1L1 PKD2 PKD2L2 PKHD1 PKM PKNOX1 PKNOX2 PLA2G4E PLA2G6 PLA2R1 PLAAT5 PLAGL1 PLBD2 PLCB1 PLCB4 PLCD3 PLCD4 PLCE1 PLCL1 PLCXD3 PLD1 PLD5 PLEC PLEKHA5 PLEKHD1 PLEKHG1 PLEKHG3 PLGRKT PLIN2 PLPP3 PLXNA2 PLXNA4 PLXNC1 PM20D1 PMF1 PMF1-BGLAP PMM2 PMS1 PODXL POLE4 POLG2 POLR1H POLR2A POLR2F POLR2L POLR3K POLRMT POU2F2 PPARGC1A PPFIA4 PPFIBP1 PPIL1 PPL PPP1R10 PPP1R17 PPP1R7 PPP1R9A PPP2R2B PPP2R3A PPP2R3C PPP4R1 PPP6R2 PPP6R3 PPTC7 PPWD1 PRAG1 PRC1 PRDM10 PRDM16 PRDM5 PRDM6 PRDM7 PRDM9 PREX1 PRKAG2 PRKAR1B PRKCB PRKCZ PRKD1 PRKDC PRKG1 PRKN PRL PRLR PRMT3 PRMT8 PROSER3 PROX2 PRR30 PRR4 PRR5 PRR5-ARHGAP8 PRRC2A PRSS56 PRTG PSD3 PSD4 PSMA1 PSMB1 PSMD13 PSMD14 PSME4 PTBP3 PTDSS1 PTGER3 PTGFR PTK2 PTK7 PTN PTPN1 PTPN13 PTPN2 PTPRB PTPRD PTPRG PTPRJ PTPRK PTPRN2 PTPRU PTPRZ1 PUM2 PXDNL PYCR1 PYGB PYROXD1 QKI R3HDM1 RAB11FIP4 RAB2B RAB38 RAB3GAP2 RAB3IL1 RAB5A RAB5C RAB6B RABGAP1L RAD18 RAD21L1 RAD51B RALB RALGPS1 RALYL RANBP3 RAP1GAP RAP1GAP2 RAP1GDS1 RAPGEF1 RAPGEF4 RAPGEF5 RAPH1 RAPSN RARB RASA3 RASAL2 RASEF RASGEF1C RASGRF2 RASGRP3 RASIP1 RASSF5 RBBP4 RBBP8NL RBFOX1 RBFOX3 RBM19 RBM20 RBM27 RBMS1 RBPJ RC3H2 RELN REPS1 RER1 RESF1 RETREG1 RETREG3 RFC3 RFC5 RFLNA RFTN1 RFX4 RGL1 RGPD1 RGS7 RGSL1 RHBDF1 RHOBTB3 RHPN2 RIC8B RIDA RIMS1 RIN3 RIT2 RMI2 RMND1 RND3 RNF123 RNF126 RNF130 RNF144B RNF170 RNF20 RNF212B RNF213 RNF43 RNFT2 RNPEP ROBO1 ROBO2 ROBO4 ROR2 RORA RP1L1 RPH3A RPL37A RPS19 RPS6KA2 RREB1 RRM2 RSPO3 RTEL1 RTKN2 RTN1 RTN4RL1 RTTN RUNX1 RUNX2 RUNX3 RYR3 SALL3 SAMD12 SAMD13 SAMD3 SAMD5 SAMTOR SASH1 SATB2 SAXO5 SAXO6 SBF1 SCAPER SCD5 SCFD1 SCFD2 SCHIP1 SCIN SCLY SCN2A SCTR SCUBE2 SDAD1 SDCCAG8 SDK1 SDK2 SDR42E1 SEC14L1 SELENOI SEMA3A SEMA3D SEMA4D SEMA6A SEMA6D SENP3 SEPTIN14 SEPTIN9 SERHL2 SERPINF2 SETBP1 SETD9 SETX SFMBT2 SFRP1 SFRP4 SFXN5 SGCG SGCZ SGIP1 SGK1 SGK2 SGO2 SGTB SH2B2 SH2D3C SH3D19 SH3PXD2A SH3RF3 SHANK2 SHARPIN SHISAL1 SHLD3 SHROOM3 SHTN1 SIAE SIAH1 SIAH3 SIPA1L2 SKAP1 SLAMF7 SLC10A2 SLC11A1 SLC13A2 SLC13A3 SLC13A4 SLC13A5 SLC14A2 SLC15A1 SLC16A8 SLC16A9 SLC17A2 SLC17A3 SLC1A3 SLC1A4 SLC22A10 SLC22A6 SLC24A3 SLC25A26 SLC25A37 SLC26A5 SLC27A1 SLC27A6 SLC29A4 SLC2A12 SLC2A13 SLC2A6 SLC2A9 SLC30A10 SLC31A1 SLC35C1 SLC35F3 SLC38A9 SLC39A11 SLC39A12 SLC39A14 SLC39A8 SLC44A1 SLC45A4 SLC47A1 SLC4A10 SLC4A4 SLC4A5 SLC67A1 SLC6A11 SLC6A12 SLC6A20 SLC6A4 SLC8A1 SLC9A4 SLC9A9 SLC9B2 SLCO1A2 SLCO1B1 SLCO1B3 SLCO2B1 SLCO3A1 SLFN5 SLIT1 SLIT2 SLIT3 SMAD2 SMAD3 SMARCAL1 SMARCC2 SMG6 SMIM12 SMOC2 SMYD3 SNCAIP SNCB SNPH SNRK SNRNP25 SNRPD2 SNTB1 SNTB2 SNTG1 SNTG2 SNX13 SNX29 SNX31 SNX6 SOBP SOCS1 SOD2 SORCS1 SORCS2 SOS2 SOX12 SOX5 SOX7 SOX8 SP100 SPA17 SPAG16 SPARC SPATA13 SPATA17 SPATC1L SPATS2L SPG11 SPICE1 SPINDOC SPIRE2 SPNS3 SPOCK1 SPOP SPSB1 SPTB SPTBN1 SPTLC1 SRGAP3 SRL SRRM4 SRXN1 SSBP3 SSH2 SSPN SSR1 ST18 ST3GAL4 ST6GAL1 ST6GALNAC3 ST6GALNAC5 ST7L ST8SIA1 STAB1 STAB2 STAC STAC2 STARD10 STARD13 STAT3 STEAP1B STK10 STK17A STK24 STK32A STK32B STK4 STMN2 STMN3 STMN4 STMND1 STN1 STON1 STON1-GTF2A1L STON2 STOX1 STPG2 STRBP STRIP1 STRN STRN3 STX1A STX8 STXBP5 SUB1 SUCLA2 SUFU SUGCT SULT1B1 SUMF1 SUMO2 SUPT3H SUPT5H SUSD5 SUSD6 SV2C SVEP1 SYCP2L SYMPK SYN3 SYNE1 SYNE3 SYNJ1 SYNPR SYT1 SYT6 SYTL2 SYTL3 TAB2 TACC1 TACR1 TAF4 TAFA4 TAFA5 TANC1 TBC1D1 TBC1D13 TBC1D22A TBC1D5 TBC1D8 TBC1D9B TBCD TBKBP1 TBX6 TCF25 TCF4 TCF7L2 TCN2 TCP11 TEAD1 TENM2 TENM3 TENM4 TEX36 TEX9 TF TFAP2D TFPI TGFA TGFB2 TGIF1 THBS4 THOC1 THRB THSD4 TIAM1 TIAM2 TIE1 TIMD4 TIMM22 TIMM23 TIMP2 TJP2 TLE2 TLE4 TLL1 TLN2 TLR1 TM6SF1 TMCC1 TMCC2 TMCC3 TMCO5A TMEM131 TMEM132C TMEM132D TMEM14B TMEM151A TMEM163 TMEM170A TMEM175 TMEM178B TMEM181 TMEM209 TMEM229B TMEM232 TMEM258 TMEM260 TMEM267 TMEM44 TMEM50B TMEM54 TMEM63C TMOD1 TNIK TNK2 TNKS TNN TNNI3K TNR TNRC18 TNRC6B TNS1 TNS3 TNXB TOM1 TOM1L2 TOMM70 TOX2 TP53 TP53I11 TP73 TPD52L2 TPGS2 TPP2 TPPP TPRA1 TRAPPC12 TRAPPC13 TRAPPC9 TRDN TRIM14 TRIM15 TRIM2 TRIM41 TRIM47 TRIM9 TRIML1 TRMT9B TRPC4 TRPC4AP TRPM1 TRPM3 TRPS1 TSNARE1 TSPAN18 TSPAN5 TSPAN9 TSPEAR TTC24 TTC39C TTC7B TTLL11 TTLL5 TUBA1C TUBB3 TULP4 TVP23C TVP23C-CDRT4 TXN2 TXNDC11 TXNDC5 TXNDC8 U2SURP UBASH3B UBE2I UBE2K UBE2L6 UBE2QL1 UBE2R2 UBE2V1 UBQLN1 UBR5 UBXN7 UGT8 ULK4 UMAD1 UMOD UMODL1 UNC13A UNC13C UNC13D UNC5C UNC5D UNC79 UNK UPF1 UPK3B UQCRC1 USB1 USH2A USP15 USP22 USP36 USP4 USP43 USP48 USP7 UTRN UXS1 VAMP3 VAT1L VAV2 VAV3 VCAN VCL VEGFA VIPR2 VPS13A VPS4A VPS50 VPS8 VRTN VSIG10 VTA1 VTCN1 WAC WASHC4 WBP2 WDFY2 WDFY3 WDPCP WDR19 WDR4 WDR72 WDR74 WDR75 WDR76 WDR91 WHR1 WIPF3 WNK2 WNT10B WNT16 WNT3 WRAP53 WSCD1 WTIP WWC1 WWOX WWP2 XRCC4 XYLB XYLT1 YDJC YJU2 YLPM1 YTHDC1 ZBTB16 ZBTB20 ZBTB24 ZBTB32 ZBTB4 ZBTB7C ZC2HC1B ZC3H7A ZCCHC24 ZDHHC11 ZDHHC11B ZDHHC17 ZDHHC19 ZDHHC21 ZDHHC24 ZFHX3 ZFYVE26 ZHX2 ZHX3 ZIC4 ZMAT4 ZMIZ1 ZMYM2 ZNF117 ZNF19 ZNF211 ZNF236 ZNF25 ZNF282 ZNF304 ZNF385D ZNF404 ZNF423 ZNF440 ZNF462 ZNF516 ZNF521 ZNF536 ZNF558 ZNF585A ZNF606 ZNF608 ZNF611 ZNF627 ZNF664 ZNF678 ZNF680 ZNF689 ZNF705G ZNF736 ZNF77 ZNF804A ZNF804B ZNF813 ZNF860 ZNHIT6 ZNRF1 ZRANB2 ZSCAN5A ZSCAN9 ZSWIM2 ZSWIM4 ZZZ3

Column: mmc7.xlsx-Sheet1-gene
Genes (379): ABCA1 ABCA13 ABCC8 ACSL6 ACTA2 ADAM12 ADAMTS19 ADAMTS8 ADCY5 ADGRB3 AKAP6 ALDH1A2 ANK3 ANKS1B ANO4 AP3B2 APOC1 ARAP3 ARHGAP32 ARHGAP44 ARHGEF4 ARNT2 ARRB1 ASIC2 ATP6V0A1 ATP8A2 AXIN1 B3GAT1 B4GALT6 BAIAP2 BAIAP3 BASP1 BCAS1 BCAT1 BCL11A BCL11B BRSK2 BSCL2 CA10 CACNA1A CACNA1C CACNA2D2 CACNA2D3 CACNB2 CALCRL CALHM6 CAMK1D CAMK4 CAP2 CARNS1 CCKBR CCSER1 CD151 CD44 CDH13 CDK6 CELF4 CELF5 CHN2 CHRM3 CLSTN2 CLVS1 CNTLN CNTN1 CNTN3 CNTN4 CNTN5 CNTN6 CNTNAP2 COL28A1 COL4A1 COL4A2 COL5A1 COL6A2 CPVL CRYM CSMD1 CSRP2 CTNNA2 CYRIA DDN DEPDC1B DGKB DLG2 DLGAP1 DLGAP2 DNAI3 DNM3 DOCK2 DPP10 DSE DUSP7 DUSP8 DYNC1I1 E2F7 EEF1A2 EFEMP1 EFHD1 EGFR ELK3 ELMOD1 ENPP2 EPB41L3 EPHA5 ERC2 ERI1 ETV1 EVC F13A1 FCGR2A FIGN FNDC3B FPGT-TNNI3K FSTL5 GABRB3 GABRG1 GAD2 GALNT10 GALNT17 GALNTL5 GBE1 GBP2 GJC1 GLIS3 GNAL GPC5 GPC6 GPR26 GRIA1 GRIA4 GRIN2A GRM5 GRM7 HECW1 HECW2 HERC1 HIVEP2 HLA-DQA1 HOXC10 HOXD3 HRK HS3ST4 HS6ST3 HSPG2 IL10RB IL15RA IL1RAP INPP5A IPCEF1 IQSEC1 ITGA4 JAG1 KALRN KCNA2 KCNH8 KCNIP4 KCNN1 KCNQ2 KCNQ3 KHDRBS2 KIF11 KIF14 KIF18B KIF21B KIRREL3 KIT KLC1 KLHL3 KLHL32 KSR2 LAP3 LDB2 LGR5 LHPP LINGO1 LINGO2 LIPG LMNB1 LNX1 LOXL2 LRRC7 LRRTM4 MACROD2 MAP1LC3A MAP7 MBP MCTP1 ME1 MGAM MICOS10-NBL1 MMP2 MOBP MPPED1 MSH5 MTUS2 MYCBP2 MYO5A MYRF MYT1L NALCN NALF1 NBEA NBL1 NCAM2 NCOA7 NELL1 NELL2 NEURL1 NIBAN1 NKAIN2 NKIRAS1 NLRC5 NLRP2 NMNAT2 NOX4 NPTX1 NR3C2 NRP1 NRP2 NRXN1 NRXN3 NTN1 NUAK1 NUSAP1 OCA2 OLFM3 OPRK1 OSBPL1A OSMR OTUD7A P3H2 PAK5 PALLD PBX3 PCP4L1 PDLIM4 PDLIM5 PEX5L PHACTR1 PLCB1 PLCL1 PLCXD3 PLIN2 PMM2 PPFIA4 PPL PPP1R9A PRC1 PRKAR1B PRKCB PRKCZ PRMT8 PSD3 PTK7 PTPRD PTPRN2 PXDNL R3HDM1 RAB11FIP4 RAB38 RAB6B RALYL RAP1GAP RAP1GAP2 RAP1GDS1 RAPGEF4 RAPGEF5 RASGEF1C RASGRF2 RBFOX1 RBFOX3 RBMS1 RELN RFX4 RGS7 RHPN2 RIMS1 RIN3 RIT2 RNF213 RPH3A RPS19 RSPO3 RTKN2 RTN1 RTN4RL1 SALL3 SAMD12 SCIN SCN2A SEMA4D SFRP4 SGIP1 SGO2 SGTB SHANK2 SHISAL1 SHTN1 SIAH3 SLC2A13 SLC30A10 SLC35F3 SLC39A12 SLC39A14 SLC6A12 SLCO1A2 SLIT1 SLIT2 SLIT3 SNCAIP SNCB SNPH SORCS1 SP100 SPARC SPATA17 SPOCK1 SRGAP3 SRRM4 SSBP3 ST18 ST6GALNAC5 STAB1 STK17A STK32A STMN2 STMN4 STON1 STOX1 STX1A STXBP5 SUSD5 SV2C SYNE1 SYNJ1 SYNPR SYT1 TAFA5 TANC1 TEAD1 TENM2 TF TFPI TGIF1 THRB TLN2 TLR1 TMCC2 TMEM132C TMEM132D TMEM151A TMEM63C TNR TOX2 TP53 TPPP TRIM47 TTC7B TULP4 UBE2QL1 UGT8 UNC13A UNC13C UNC5C UNC5D UNC79 VAT1L VCAN VEGFA WDR76 WNK2 WNT10B WTIP ZBTB20 ZMAT4 ZNF25 ZNF385D ZNF536 ZNF804A
